Gene lists read by software from the paper's tables and supplementary files (Rummagene). Names were converted to human gene symbols, whatever the organism studied; row order is not kept.

Genes (36): ANGPT1 PARP1 ABI3BP SEMA7A COMP CFL1 FERMT2 EIF3D DDX42 SERPINE2 PCDH7 CHI3L1 VCAN PLAU IQGAP2 TIMP1 SERPINE1 SPARC COL15A1 VCL ECM2 THBS2 HSPG2 SLIT2 TGFB1 COL5A1 A2M IGFBP2 CCBE1 LAMA1 IGFBP5 PTGIS IL6 SBSN MMP9 RARRES2
Column: 13287_2023_Article_3630.nxml-Table_1-Protein

Genes (1236): OSTF1 LMAN2 PI16 SPARC PLBD2 MEMO1 COTL1 COL6A3 PCOLCE COPA MAP2K1 HEXA CALD1 LMNB2 NEGR1 ITGA2 TXN SLIT3 MME FAF1 PITPNB A2M GOLM1 LARS1 EIF3B TRNT1 TIPRL XPOT USP10 TIMP1 GART DYNC1LI1 CST3 DMD AKR1A1 WNT5A PLCG2 PRSS23 SPON2 ANK3 SBSN UCHL5 MDH1 COPB2 BYSL CLSTN2 VEGFC ACTR2 GDI1 NMT1 CHI3L2 MFAP2 CAPRIN1 COL5A2 FTH1 B3GNT2 NRP2 PRDX2 CFD PSMA1 PREP PLA2G4A FERMT3 PRDX1 PDGFRL VPS29 ANXA1 SWAP70 EIF3D ALDOA CAVIN1 HSPD1 P4HB PSMD12 HLA-A PLS3 REXO2 SEC24C PSMA4 MGAT1 LTBP3 HSPB1 UGP2 DAG1 CELSR1 ANXA5 SYNE1 ISG15 RARRES2 NONO STK24 CRK CPNE1 MYOF LAMA1 PRELP NARS1 TXNL1 SNRPD2 ENPP2 CYCS MYDGF UBE2K ITGBL1 SRPX2 SPTBN1 RPIA MMP8 SERPINB6 ST3GAL1 KATNAL2 CD63 COL1A2 FDPS ALDH9A1 ABCD2 PSMD4 CD44 ISLR PSMC3 MXRA8 PDGFRB NEU1 PPP6R3 IPO9 CCBE1 ADAM10 HSPG2 SMPD1 FTO EIF3A PTGR1 ADH5 MAT2B NPEPL1 MOXD1 OLA1 DOCK10 TALDO1 DNM1L TRDN HK1 NIF3L1 TIAL1 TPM4 PAFAH1B1 GNPTG GCAT HNRNPU ILF3 CA12 SLIT2 SERPINC1 PAPPA P3H1 IPO5 ANGPTL2 CYFIP1 VPS35 IGF2R COPB1 SEC23A RPS2 LRP1 PPM1G SNX2 G3BP1 POFUT1 EIF4G1 CCT4 SERBP1 AZGP1 TP53I3 SDF4 ADA EEA1 ALAD C1QTNF1 SPON1 EIF3G TGFBR3 VIM UBR2 CRYBG3 ACLY COL18A1 FLNB EMILIN2 DSG1 PSME2 EXT2 TIGAR CTSZ ATP6AP1 SERPINA1 DPYSL3 PSMA2 VAT1 IL6ST JUP SEC31A CLIC1 PLAU PIR UBA3 ACTR1A SNED1 SERPINB1 FAM20C FKBP9 NXN IDH2 NAGK WAS SEC24B BGN BUB3 RECK LAMC1 GCLC WARS1 DPP4 ITGB1 SAE1 TRIP10 NNMT PCSK9 EHD1 EEF1B2 MARCKS DHPS HNRNPR TSN PSMB10 ROCK2 AFP MINPP1 EIF5B PTBP1 MAN2B2 COPS3 PARK7 VPS45 ACTG1 DPEP2 ASS1 API5 VPS26A DYM LAMP1 PLA2R1 SDCBP PSMB7 COL4A2 SUPT16H PCDH7 PSMC1 SNX9 CLINT1 SFPQ MDH2 FASN IDUA GLA AHSA1 DDAH1 SNRPD3 CAD PSMD2 GET3 FAP DNAJC8 RCC2 ACO1 LAMA4 DSTN PSMD13 ATP5F1B CTSB ASL PIP THUMPD1 FARP1 GFPT1 CNOT1 LCP1 TNFRSF11B ISOC1 PTGDS ATP6V1H FBLN5 CRYZ OAT COL14A1 SMU1 GAA USP15 HAPLN1 RPSA HSPH1 AKR1D1 ERO1A SNRPD1 UNC5C FHL1 DNAJA1 UGDH SRSF1 MASP1 CRKL DDB2 CAT S100A9 GXYLT1 NAA25 COL4A1 AP3D1 SMARCA4 IAH1 TARS1 LAP3 ANP32B NME1 DDAH2 IMPA1 TAGLN TGFB1 PDIA3 PLXDC2 STIP1 CP PURA CAND1 LOX PCBP2 HMSD ACTBL2 TUBB4B DDX5 SEPHS1 VIT PSG5 PLIN3 DCTN2 DYNC1H1 HSPA9 PFKP ARHGDIB CORO1B HSP90AA1 COL6A2 TPP1 PHGDH IDH1 NRP1 USP14 NSFL1C GATM VWA5A FARSB MMP1 TPBG PTK7 KPNA3 IGFBP7 CTBS CFL1 PCNA LAMA5 PCDH20 CUL3 XPNPEP1 HARS1 RBBP5 SMARCC2 PFN1 SEMA3C PARVA PTPRK AIFM1 AGT C3 IGFBP3 NUDT21 ARPC5 PLTP UROD DEK TFPI SERPING1 PSMB4 ERP44 FLNC CACYBP ACO2 XYLT2 OSBP PSMA6 C1S EPRS1 MTAP RPN2 PC PDLIM5 EPDR1 FLII EEF1G LMNB1 CHORDC1 IFI35 YWHAZ SGCE NPM1 GSR RAD23B RPS3 RPS7 MMP12 HUWE1 ATP5F1A ASAH1 DKC1 MANBA GGH EIF3F COL7A1 SELENBP1 CAPN1 CMPK1 CUL5 MIF FUBP1 CNDP2 PSMD5 PAF1 HNRNPAB C6orf163 MAP1B COL16A1 PLOD3 SUMF1 CARM1 FAH SCARB2 GMPS TMEM132A PGM1 GALNT5 STOM PTGIS TUBB COL15A1 EIF2S1 KLHDC4 DPP3 TSKU U2SURP XDH SF3A1 KHSRP CTHRC1 GPNMB LOXL2 RNH1 SERPINF1 GLO1 GMPPB PTPA PUF60 OAF GRB2 DAZAP1 NASP SF3A2 CHI3L1 THBS2 MAPK14 GPI CTPS1 HNRNPK GIPC2 TPP2 CPOX GLOD4 HEXB PRNP P4HA2 EMILIN1 DDX42 ADD3 COL11A1 LGALS1 ANGPT1 TRIM28 PTPN6 VASN TCP1 AHCY MSN DNMT1 IL6 RPL10A FAM3C PLCB3 C10orf67 VAC14 LPL CS UBA2 ACTR3 HLA-C VPS26B LAMA2 HPRT1 ELN SOD3 COL3A1 HTRA1 GSTO1 PEBP1 TPM1 CRLF1 SOD1 CTNNA1 OGN FSTL1 CARS1 COPG1 FBLN7 IDI1 CDC37 LTA4H G6PD PSMB2 THY1 ANXA4 IMPDH2 TXNDC5 GALNT6 PPP1R7 PAM CANX VCP HSPA5 RDX NUDT5 TNPO3 TUBB8 UAP1 NQO1 NCBP1 AP1B1 PSPC1 NT5E NUP93 RTCB FH CFB ENO1 SEC23B PEPD SF3B1 PITPNA PML DSC1 CTSD SCLY MYO18B GPS1 DAB2IP EIF4A2 PSMB6 CLN5 CTSL CALR PDCD1LG2 CLEC3B HNRNPL ARPC3 STON2 MX1 SRPX F10 GRN MFAP5 MAPK1 APOE IL4I1 NANS CLIC4 LGALS3 MYO1C PPP2R1A CAPN2 LOXL1 SNX1 CLEC11A THBS1 PPM1F ADD1 AP2M1 EIF3I PRKAR2B MMP9 RTRAF CTNNB1 MAN1B1 TYMP CAPZA2 NECTIN2 LDLR UBA1 SPTAN1 DNAH7 SFRP4 LAMC2 BLVRA TXNRD1 EIF5 NAGLU CAPZA1 APP NIT2 SMPDL3A BTD YWHAH CAPZB PRDX6 SF3A3 KPNB1 TNC EIF5A UPF1 MARCHF1 AIMP2 PDXK CCT2 DCPS COLEC12 P3H3 FLNA FUCA1 GAS6 SSRP1 CDH11 CAB39 HSPBP1 CLUH CAV1 GDF15 LMNA HLA-B FTL NDRG1 SGSH HNRNPA2B1 DDX3X COPS5 ATP6AP2 FKBP4 ARPC2 TWF1 DPP7 EFEMP1 SF3B3 KLC1 BLMH SEMA5A DDB1 UFD1 CDH13 SYNE2 CCT5 PDCD6IP PRCP YWHAB PPP4R3A CTSS TGFBI IGFBP2 AP2B1 SERPINH1 EXOSC9 KANK2 FSCN1 ERAP2 SERPINB12 C1R EWSR1 LAMB2 KPNA2 DPT CRTAP G3BP2 ATP6V1C1 PYCR3 HSPA4 ALCAM GNPDA1 PPIC P4HA1 TFG NAP1L1 RANGAP1 RUVBL2 LIF SERPINE2 ABHD14B INHBA EZR GSTP1 PDIA6 STRAP PHAX PSMB3 STC1 RAN CDC73 RPLP2 CLSTN1 GDI2 H3C15 PLEC CPA4 SMYD5 QSOX1 ARCN1 TUBB3 GNS BMP1 EEF2 ALDH16A1 ADSS2 ISYNA1 ARPC1B HDHD2 GALNT10 UBE2L3 EIF3M RAP1GDS1 TPI1 PKM PRDX4 FBLN1 YARS1 PPIB H4C1 PRKCSH TCN2 DHX9 MAT2A TUBB6 ADAMTSL1 DNAJC10 MTREX EFEMP2 DNAJC3 RARRES1 COPS7A B4GAT1 ADSL MBTPS1 EIF4G2 TAGLN2 ADK CLU CORO1A TPR ADH7 THOP1 DCN TIMP2 LBP AK2 ENO2 ATP6V1A CDV3 SUGT1 ARIH1 CFH COL8A1 SCRN1 CFI HDAC1 SHMT2 ZPR1 GBE1 LEP KCTD12 SDHA PAIP1 AMPD2 GSS CFP HMGA1 ME1 INTS3 PAPSS1 EIF4A1 PAFAH1B2 UXS1 TGM2 RGMB COPE DHX36 LTBP1 HSP90B1 IQGAP2 GLRX3 CENPF LY96 MYLK PRMT5 GOT2 SCPEP1 SEPTIN11 SYNCRIP DDX39B MRC2 PLD4 CAPG CCT7 NRBP1 PWP1 TFRC CPPED1 FST RSU1 COMP SLC3A2 NUDC PSME3 TOM1 ITGAV LGMN CCT3 APEH MAN1A1 CD248 DKK3 VARS1 PRPF19 TPT1 TUBB4A NUCLEOLIN SRM AP2A1 PTX3 CALU MFAP4 SERPINB8 PSG4 COPS6 UBR1 MAMDC2 KARS1 NID1 CD109 APOD PDE2A TWF2 USP39 EIF6 AIDA NAPA UCHL1 TJP1 TNFAIP6 EHD2 MVP DUT ECM1 XRCC6 LUM CES1 PCDH18 NIBAN2 COL5A1 AHNAK DNM2 PLA2G15 MFGE8 IPO7 RPS20 RANBP1 EFTUD2 GOT1 POFUT2 CTSF CPSF6 PPID STAT1 PSMC2 YWHAG ACOT7 NLE1 C1RL USP5 OMD SFRP1 CCT8 ZG16B AXL HEBP2 EIF3H VNN1 GLB1 NAP1L4 FSTL5 GRHPR TCEA1 HDGF COL12A1 LDHB PGK1 RNPEP OLFML3 B4GALT1 DRG1 FUCA2 CSF1 PGD LAMB1 RBM8A XRCC5 NRDC ENO3 FMOD GM2A RRBP1 SF1 DLD HEATR3 PSMD3 ERAP1 IGFBP6 IQGAP1 PSMC4 ALDOC AKR1B1 PSMD11 ECM2 LTBP2 IARS1 PRKACG NPEPPS SKIC8 IGFBP5 PRDX3 DARS1 SPOCK1 PSMD7 RACK1 FARSA MACF1 PPA1 BIN1 YWHAQ B4GALT5 U2AF2 YWHAE PSMA7 HAT1 SERPINB3 HYOU1 NEO1 EXT1 INPP1 HSP90AB1 SOD2 USP7 RUVBL1 PXDN PYGL HMGB2 CREG1 SEMA3A PABPC1 HSPA8 CLTC PYGB POGLUT3 USO1 PTPN11 ANXA6 CTSH PGLS FGF7 ERP29 DPYSL2 EDIL3 ANTXR1 EIF3L MMP2 ARHGAP1 PGM3 AP2A2 PAICS RPL12 CCT6A PPIA HSPA13 CPXM2 THBS4 CTSC VCL SERPINI1 COL5A3 IGFBP4 LACTB2 PFAS NOLC1 SERPINE1 GALC VCAN MGLL PA2G4 PNP TLN1 MAN2A1 ST8SIA4 MYH14 RTN4 LASP1 PSMB5 COPS4 COL6A1 FBN2 CCN2 CAP1 FERMT2 MXRA5 SEMA7A ACAT2 CYRIB FKBP10 OLFML1 LGALS3BP OTUB1 NUMA1 ASNS APLP2 PARP1 RABGGTA ARHGDIA QPCT RBBP7 PICALM XPO1 ACTN1 CUL1 STC2 ARHGAP25 PLAA CHID1 RCN3 MGAT5 VBP1 EIF2B2 ATIC GOLGB1 EIF2A RNASET2 NUCB1 HNRNPF PLOD2 FAIM ETF1 AARS1 COPS2 PSMB1 CHST14 DIAPH1 PROCR NLN PSMD1 APOB APEX1 GAPDH LDHA UBE2N PDGFD PIK3R1 NID2 PAMR1 FBLN2 ARSA TTYH3 NTNG1 PTPRG MMP14 PGM2 ANPEP ROBO2 PSAP MMP3 ACTL6A HMGB1 MYH9 GPC1 ACSM4 SLC1A5 NAMPT PSMC6 OLFML2B UGGT1 OLFM1 ATRN PCSK1 ACTN4 PDGFRA PRMT1 EXTL2 GALNS DDX1 FBN1 CTSK GALNT2 PSME1 DDI2 XRN2 UBLCP1 IDE COL1A1 POGLUT1 KHDRBS1 ILF2 ACTB FLRT2 FN1 PCDHB13 PLOD1 MAPRE1 CPE DNPEP RCN1 NPM3 DNASE2 UBQLN2 SNX5 EEF1D CRABP2 B2M GUSB RBBP4 HMOX1 CPD GANAB SFRP2 METRNL CUL2 ITM2B PSMA5 SVEP1 GMPPA FKBP3 LIPA CBR1 AEBP1 VPS4B TMPO LYPLA2 VPS13C TKT HNRNPA1 NAGA DNAJB11 CCDC80 CD81 LRRC15 MCM6 PODN SIL1 MST1 GRPEL1 BPNT1 CSTF3 BZW1 PSAT1 AP1G1 PSMA3 RRM2 PGAM1 SERPINB7 ENG SEC24A PLD3 LAMP2 TRHDE PDGFC C4orf17 QPRT CTSA HMGCS1 SIAE CSE1L SYCP1 FNDC1 NUDCD1 SND1 MAN2B1 POSTN THBS3 RPL5 PSMD6 HNRNPA3 NPC2 BKGD GSN DDX6 HIC2 HMCN1 C11orf68 GBA1 SF3B2 BZW2 NACA RARS1 AP1M1 XYLT1 CORO1C TNPO1 DHX15 SF3B4 MAN1C1 EIF3E HMBS CPQ RBP4 PROS1 DNAJC17 PDIA4 RO60 WDR1 HNRNPD KIF5B
Column: 13287_2023_3630_MOESM1_ESM.xlsx-Proteome-Gene_names

Paper: PMC10792854
